Paper: PMC8584243
Source: Rummagene, which extracts columns of genes from supplementary tables. Genes are given as human symbols even where the study used another organism, and not in the table's order.

Column: ijms-22-11556.nxml--Shared_DEGs_in_the_Pathway
Caption: overlapped DEGs are over-represented in many cancer-associated pathways, signalling pathways, cell differentiation and apoptosis (**Table 3**)  All shared DEGs and associated pathways *RAF1STAT5BRALBP1SMAD4ID3TRIP10ATP1B3
Genes (7): ATP1B3, DAXX, GIT1, ID3, NHEJ1, RAF1, SMAD4

Column: ijms-22-11556.nxml--Unnamed_2
Genes (7): ATP1B3, ID3, RAF1, RALBP1, SMAD4, STAT5B, TRIP10
